Paper: PMC5874770
Source: Rummagene, which extracts columns of genes from supplementary tables. Genes are given as human symbols even where the study used another organism, and not in the table's order.

Column: proteomes-06-00011.nxml--Gene_ID
Caption: six top-ranking proteins from the cytosolic fraction were selected, based on their lowest p-value (**Table 2**)  Proteins with differentially altered abundanceACTG1GMPR2SNX6ADH5PPIL3TMSB15ASRITFG
Genes (8): TMSB15A, PPIL3, SRI, ACTG1, SNX6, GMPR2, TFG, ADH5
